Paper: PMC3196646
Source: Rummagene, which extracts columns of genes from supplementary tables. Genes are given as human symbols even where the study used another organism, and not in the table's order.

Column: v1.xml-TABLE_2-Patient_no
Genes (7): C9 C7 C6 BBS9 C4A PLAC8 C12orf57
